Paper: PMC8604959 (part 1 of 2)
Source: Rummagene, which extracts columns of genes from supplementary tables. Genes are given as human symbols even where the study used another organism, and not in the table's order.

Column: 41467_2021_27001_MOESM8_ESM.xls-V2G-gene_name
Caption: data implicated PER2, which encodes a factor that plays a role in advanced sleep-phase syndrome**5**  Supplementary Data 5
Genes (1298): SYNCRIP ADAM15 GPR26 KLF7 POLL AQP11 TYK2 N4BP3 RAC3 LOXL1 NBN HIF1AN NR2C2AP EDEM2 ELMO3 UQCC5 CANX CNNM2 TRMT5 DNAH2 MAU2 TUBA4A TRIM7 H1-0 PSMB3 UGP2 ZNF697 PMF1 NAA25 SSRP1 H4C5 TRAF1 ARAP3 APC CNIH3 PIP4P1 GSTCD TSLIG1 HDLBP RFTN2 VPS25 PDAP1 DDX27 ZNF668 LDB1 AGFG1 ANAPC13 WDR5 SUOX DDX19A PPP1R3B PNP RNF25 OGA TMEM18 CHST1 PTPN14 NACAD NFYC CEP63 RIC3 TMEM127 CCDC112 BLOC1S2 NOSIP HYDIN TPBG AAAS SHISAL2B ZNF623 DDA1 PUM2 PPM1B PLEKHA7 RPL27A CGRRF1 GID8 FGFR1 EIF4G3 NUCLEOLIN ZNF664 KLHL32 ZNF644 SERBP1 SSR3 TM9SF4 PNPO ASPRV1 IQCK GABPB2 MAST4 IGF2 LAMC1 SATB2 GABRB3 PRMT7 WSCD2 CTNNA1 CCHCR1 DNMT3B ANP32E PSMD2 DBP RPS21 CORO7 SSTR5 CTNND1 ALG3 CFLAR NUDT22 PLXDC1 NSD2 GFUS GRID1 TMOD2 FGF8 NUTF2 METTL8 PCBP4 CENPP NFE2L1 STK36 TUFM NR1H3 IGSF1 PRR7 OGFOD2 YIPF3 ENTPD4 BUD31 PRRG2 CYTH1 CPA5 PCDH8 SETBP1 UBA7 SKOR2 ALAD LIMS1 MED24 LMAN2 URB1 XKR5 CEP104 GMDS CTNNA2 TCP11 RFLNA FOXN3 ARTN ARMCX3 MEGF8 ZKSCAN3 MOV10 NOXA1 KCNJ12 ANKRD1 PUF60 ZKSCAN4 KLC2 PPP2R5E FRYL EFTUD2 INPP5A HYCC2 MANSC1 H3C8 CAST SLC7A6OS CSK ABI3 H3C7 ISY1 TSPAN1 RTBDN PPIP5K2 NHERF4 TMEM69 RAB28 MAPK10 MAPT EDNRB TMEM8B SUFU B4GALNT3 VRK2 TOMM34 SLC39A8 NECAB3 DCLK1 KCNIP2 DGKZ APLNR EIF2B5 UQCC6 NPRL2 CBX5 RPL4 ID1 BMPER NUP93 CPNE1 GRIA1 RABGAP1L FAM53C GRB2 ACTL10 PPP1R15A KCTD10 CCM2L GHR EXOSC4 AKAP7 C14orf39 CLU KIF18B IQGAP3 RBKS PDE10A LPP TMOD3 PRUNE1 MRPL23 GIN1 PACSIN2 SH2B1 SIX6 DEF6 HINT1 PHGDH MXD1 MADD CTTNBP2NL RAB29 FARSA PFAS MVP RAPGEF6 MMACHC PRR12 CHD7 BMAL1 CAPSL ACO2 MGME1 RGS3 NOS3 TNRC6A RNF146 CEP41 DIDO1 KLHL26 VWA5B2 HPS6 PRDX1 ADAM11 SELENOW CDK6 H2BC11 ZYG11B PIGC RBX1 SIK3 PAIP2B CNOT9 ECE1 PYGO2 GSTM3 PCBD1 CACYBP TCEANC2 ZNFX1 OSBP DCAF17 MIOS CREB3 MARCHF9 OTUD7B SLC43A3 SPOCK2 SLC22A7 RHOA SCAND3 C1orf94 TMEM115 MCL1 SNAI2 PSRC1 LYSMD1 NDUFV1 IARS1 PPP1R11 AFF3 MAP6D1 GSK3B NCSTN DPCD IPO13 CKAP4 TCF19 TRAF7 PAK6 PPAN ADAR NT5DC2 UMOD CCDC92 P2RX3 TSNAXIP1 NBEAL2 B3GNT7 SFXN4 ARF3 GSAP IGFBP6 CDIPT EMC2 GRM4 DDX28 DCBLD1 DUSP3 PMFBP1 CDC50A IRF2BPL DUS2 TET2 CHD3 ACCSL TP53 HIVEP1 SCNM1 PSMA6 RBBP4 CDK5RAP3 LEF1 NANOS1 NAP1L1 PREX1 NUP37 RSF1 ADAMTS3 TXNDC9 USP34 H2BC9 SMG6 PICALM HIRIP3 WDR18 ARHGEF15 SNX5 PEMT FUS PLEKHO1 ARHGAP28 CBX1 SH3RF3 FNDC5 TLN1 CEBPD WNT8B CDC6 AMPD2 ATF7IP GRM1 GJC1 CRB1 DALRD3 ZNF281 CCDC163 LEMD2 MEF2D VGLL3 MEIS3 SLC26A6 CSF3 MAPKAPK5 RIN1 ITGA4 UNCX UBA5 PHTF2 RECQL5 GATA2 GCC2 SORT1 SPRED2 MAST1 DDX23 RGS4 CIMIP7 CPS1 ANGPTL7 RARB PLEKHM3 PRDX2 ESYT1 AASDH NFAT5 C15orf61 AHCYL1 NDUFAF3 CMIP DACT1 NOL3 MARS2 CNTN5 HLX ZBTB9 LBX1 PSMD13 USP49 LIMCH1 MYRF DDI2 WDR45B ALPK3 BAIAP2L2 DNAJC5 RNF7 TNPO2 RPL3 CENPL SMARCAD1 MARCHF10 APOE CASC3 UBE3B GPA33 LRRFIP2 DENND1A HMGN4 KBTBD13 NOL8 FTSJ3 MATN3 AKR1A1 ABHD15 PDLIM7 TRIM35 DAGLB DYNC1LI2 ACSS2 RANBP1 HDGF TSPAN3 APEH SCG3 ARHGAP15 BST2 ABCC8 ACP1 RABAC1 WWP2 NCAPH SLC2A1 FAM111A IL27 RHBDL3 GGA3 RAB14 DCAF6 ZNF584 ABT1 DARS2 MRPS11 CDC42SE1 TMCC1 DUS1L DCAKD CHAC1 MVK CCDC12 GAS2L2 AOPEP ABHD8 AAMDC TPST1 SLC16A3 ABHD16A BCL9 RALY SFMBT2 SIRT7 BABAM2 UBE2V1 FOXP4 CUL4A LYPLAL1 SNUPN ISG20 EVI5L PARL KCNAB3 C2CD4D H2AC21 SEC11A SCN1A CLDN4 SAMD4A SDCBP2 HNMT JMJD1C STX3 DNASE1L2 PDE4B ABCE1 AFAP1 MEX3A RPS13 TRAF3 H2AC20 EPB41L1 HIGD1B ACP2 PPP4R2 RSRC2 HYAL3 SERPINA1 SSH3 IGF1R MAP3K2 UTP4 PITPNM2 PIK3R3 SLC2A2 CHTF8 DYNC1H1 ZSCAN21 ACTR5 ZMYND10 PCBP1 DDAH1 ANKDD1A TLK1 WIPF2 ZNF574 TMEM186 TMEM253 SMAP2 PHF7 NFIX DNPEP DLX6 RPL10A NADK H4C8 RTN1 NCKAP5L FZD7 DRC12 GNA12 CWC27 PAH PDZRN4 FBXW4 PER2 NTRK1 TRMT2A WASHC3 HLA-DRA TIPARP IP6K1 ARMCX6 ABHD12 FANCC LMAN2L NCOR2 TRAPPC6B COPA SPRYD3 TMED4 HMG20A SEPTIN3 EIF1AD FZD1 CELF1 SSBP3 PHC2 SLX9 SLC9C2 SMAD3 CISD3 TMEM107 PUM1 ITPRIPL1 NDUFB3 CSGALNACT2 NFKB2 ENPP2 TATDN3 RGS5 SETD1A RAD9A USP7 GPBP1L1 ZNF839 OTUD4 PROX1 MED9 KDM3B FBXL15 CNKSR1 CCNL1 UROD NINL NACC1 ECM1 PDIK1L MINDY1 GSK3A RTN4 RARG STARD5 TMEM258 RSRC1 NPR2 SUCO LIN28B LHX2 TACC1 HEXIM2 RAB26 TMEM260 RPA3 SIRT3 MVB12A ZEB1 NFIL3 MRPL9 LURAP1 SLC6A12 CLINT1 CDKN2C CSMD2 SYNE2 CYB5R5 SH3YL1 BCDIN3D SLC44A2 HINT2 EXD3 BOC BSX SENP8 TAF8 RPS11 HNRNPA2B1 H2BC5 ZNF114 WT1 MUTYH SPATS2L NR4A2 RC3H1 PITX1 PLCD3 MLF1 PDRG1 PATL1 SPRYD4 WDR38 SLC24A5 H4C13 SUN1 RCN3 CFAP141 H2BC13 RBM5 CREG1 FAM120B THG1L LMO1 AIG1 MLIP CEP162 ATP6V1G2 ACBD4 KPNA2 CDK4 POU2F2 MFAP2 HEXIM1 NR6A1 CTC1 POFUT2 HIVEP3 SHOX2 TAL1 TXNDC15 OLFM4 RPS9 IBTK MB MMP24OS EFCAB5 FDX2 EML4 DMPK NANP H1-4 ARHGEF11 MPZL1 AP1G1 SUGP1 SLC38A6 NDUFB8 SPRY1 RPS3 TCTA MRPS7 BAP1 MRPL33 SRC PRKG2 PPARG AP2M1 H2AC12 FAM53B IGFBP5 IGF2BP2 C17orf75 CSNK1A1 RMP64 RASSF1 SMAD7 BLCAP ARFGAP2 ILRUN PMM2 NFKBIL1 CPD TCF20 BAD SMYD4 GGT7 JHY RBPMS2 MET LSM4 HECTD3 CDC23 RAMAC FOXP2 IL20RB LRFN4 CYB561 ARMC5 ATP5MC1 INTS4 HTR2B ABCF3 ZNF750 PRIM2 HNRNPD FLRT1 GPRC5B WBP1L MAPK1 TMBIM1 ZNF391 H2AC19 DECR1 TRMT1 ARFGEF2 PTPN11 GNAT1 HS2ST1 FADS1 TARS2 KCTD18 RIC8A MACROH2A1 CYB5D2 ARID1A CARNS1 TUFT1 GORAB SEMA3B WNT3 RPL6 TMEM59 VEPH1 EXOSC9 CRYBA1 ZNF219 VILL SIL1 AMOTL2 RRAS2 CNIH4 ANTXR1 EDC3 RAD54L2 FEZF1 GFOD2 MLLT10 ARPC5 LYSMD2 SLC61A1 POLR1H POLR1C PDE12 PEAK1 ZKSCAN8 PPP1R14B DCST2 ABCA3 MRPL16 SRRT TM6SF2 CHMP6 KLHL20 TRIOBP PLEKHG4 CNTF B3GNT8 WRAP53 TIPE2 H4C2 EIF5 HLA-F RASL12 PAX2 VIPR1 IGF2BP1 WDR26 PIP4K2C GAP43 NICN1 KCTD19 COX7A2L WFIKKN1 ARMH3 TBCC MMAB RASIP1 EDN1 MRPS28 F2 SPG21 H4C9 SLC8A2 NPTN BSN LHX5 RANBP10 KNTC1 MFSD6 GOLT1A KMT5B CCN1 FEN1 DNLZ TAX1BP1 YAP1 POLD4 RHOD PSD4 GPATCH4 CIAO1 ITGB4 TOE1 ZFP36L1 STAB1 ERCC6L2 GNAO1 RPIA PSTPIP1 KMT2E ARHGAP32 HINT3 POC1A GIT1 LINGO1 CNPPD1 ASCC1 DMRTA2 ZNF706 NPW TRIM4 GLP2R ANKRD28 ALDH4A1 UBAP2 PAX8 CHADL AGPAT5 DDIT4 GARNL3 GPR19 SYCP2L HSPG2 FAM120AOS ZBTB38 PIK3IP1 PHLDA1 GPBP1 MAP1LC3A HDDC2 SLC12A4 GRIK5 MAP2K5 CYB561D2 SNX11 FGFRL1 SLF2 PARPBP SSH2 FIRRM TNRC6B LMNA RNF135 GNGT2 PDE4D THAP9 OTUB1 CTDSP2 RSBN1L ETS1 C3orf18 FAAP100 CPEB4 GPR137 SOCS2 LONRF1 CCND1 PIN1 SH2B3 CYB5D1 GATAD2A SLCO4C1 FOXD2 OSBP2 CAV2 TRAIP MAD1L1 SMARCA4 SNTG2 MAP2K6 TEF SCML4 ALAS1 NAE1 HSPD1 DOC2A H1-3 MBNL1 MYLK2 TRANK1 SGO2 USP37 HIVEP2 CARHSP1 PHC1 ZC3H7B NOL4L LHX1 TRAPPC1 AKT1 FLAD1 CROT EIF3G TMEM88 EPDR1 RERE CHST14 EMC1 TAOK2 HMGCS1 ANAPC16 METTL18 ENSA TRIM15 CACNA2D2 SNF8 BMP4 PCID2 CHFR PAPPA CA11 LCORL CPNE4 CHAT CCDC9B H3-3B CREB3L1 SNAPC5 SLC17A9 DGUOK IFT43 PSMA5 PTCH1 BMP5 ZBTB4 SOX6 DGCR8 ZBTB37 TENT5C ZFHX3 FAM133B HPGDS VPS45 PCDH12 OAZ3 TXNRD1 PSD CRADD SF3B4 H2AC18 ATP1A3 SARM1 CDKN2D RIMKLB MOB4 DENND1B ST3GAL2 SEC11C ILDR2 DNM2 NPM3 TRIM56 SSBP4 STAC3 A3GALT2 PTK2B H2BC21 GALNT16 DOCK9 ZZEF1 OTX2 TMEM59L PDZK1IP1 ACAP1 ECE2 ASB8 BFSP1 MPC2 HNRNPA1 PROSER2 CNTROB TRMT61A KIF5C LETMD1 POLR2A TRIM66 GSTO1 P3H2 PPM1F DFFB TPM1 PIGV EIF5B PEX2 SLC38A1 JUND LPA ACTR1A RGL1 PRDM13 LTBP1 KPTN PIAS4 ZAR1 EPHA3 CHRNB2 ATP2A1 POMGNT1 NGFR ZMPSTE24 MED23 RALYL PSMG2 PAX6 FAIM2 SEC31A TRA2B SENP6 TSPAN33 STK24 RETREG2 ANAPC10 H1-10 RPL19 IFI30 DNAL4 CBFB TDRKH SREK1IP1 HPCA UBE2L6 CDC37 TCF4 SEC31B PRSS12 FDFT1 SIDT2 H2AC11 CDON ZWILCH SPAG8 INO80E CPA4 CIC ARMC12 TTC39A SV2A MAP6 TESK1 PRKAB2 BECN1 CMTR2 AQP5 TPD52L2 PIF1 CENPT ZC3H10 ECHDC1 RXRG PAX1 INKA1 ZNF609 GCK NMT1 EXOSC10 FRS3 STK33 OTP PPARD YPEL1 PROCA1 ZSWIM2 PTPN2 CHD9 ABCB9 GDF11 PAM SLC46A1 LTO1 AHCYL2 E2F4 ELOVL4 FKBP5 CRLF1 VPS8 GAB1 DUSP16 TGFB3 BOLA1 PRKCZ FCGRT C20orf203 TBC1D2 TEDC2 SIX1 H2AC13 AP3S2 LYRM7 ZBTB17 DCUN1D4 ABL1 LDLRAD4 BUB1B H3C11 CACNB1 DEDD2 ATP6V0D2 MAML3 PACSIN3 CCK PAN2 ASB1 ZSCAN31 GSS PBX3 RHOQ SUN2 LYL1 BBS10 SLC18A3 PHF1 PC WDR89 IZUMO1 FADD PXMP4 XPR1 MYEF2 ERCC4 TSFM SNAPC4 CLPTM1L P4HA2 CCND3 SESN1 MAP4K4 MRPL46 PSMC5 BORCS6 HOMER2 TBCA PROZ PSME3 NOLC1 ZSCAN9 ZFP57 CEP76 ALS2 CFAP65 TFAP2B MPDU1 MAP2K3 AS3MT NAA38 AMZ1 MTMR11 GALNT15 FBXW9 FGGY TP53I13 PI4KB MRPL37 FADS2 MBD6 ZNF483 MRPL53 THRA PBX4 PLEKHA6 ISYNA1 BCL7B RNF14 NOG GSTA4 NSL1 PLCL1 COTL1 KANSL1 BDNF ZDHHC1 MFAP3 UNK CCNC ZBTB24 EIF2AK3 RFT1 RPS26 LRRTM2 SELENOS TAGLN RPA1 COPZ2 MYL2 OGDHL AATF PHF5A SLFNL1 VAC14 EVA1A INPP4A SUMO1 EPHB3 HIBADH LETM2 H3C10 GAS1 TRPT1 IGFBP3 SERPING1 HCRTR1 INAFM2 ICAM2 PDLIM5 CARD9 BANF1 XKR7 ANXA5 CBX3 NR4A3 SPI1 FIMP1 RIMS4 PGBD1 MRTO4 TBC1D1 DMAC2 ADAMTSL1 RESP18 VGLL4 MAEA ANKRD13B GABBR1 SH2D2A TPM2 RACGAP1 H2BC12 UBE2E3 CLP1 LRRC36

Column: 41467_2021_27001_MOESM11_ESM.xls-Supplemental_Table_8-target_gene_name
Caption: only predicted to have a modest effect on binding (Fig. 4d and Supplementary Data **8**)  Supplementary Data 8
Genes (595): CARD9 GHR RIMKLB BMPER N4BP3 GGT7 H2AC20 H1-4 TLK1 MGME1 PSRC1 BMAL1 ABHD16A MLF1 NHERF4 CHADL MAPK10 ARHGAP15 TGFB3 IGF2BP2 CIC CPNE1 ISYNA1 TRPT1 COPZ2 CARHSP1 ZFP57 MRPL53 TMEM18 RMP64 PLEKHA7 SH3RF3 ERCC4 DCUN1D4 CACNA2D2 ARFGAP2 ZFHX3 YPEL1 GCC2 CORO7 MVP INAFM2 DDX23 RGS4 FKBP5 SLC9C2 CNKSR1 BANF1 SCML4 PIGV PAK6 ARMC12 PRR7 TLN1 DDA1 TSPAN1 IFI30 PACSIN2 ZNF750 ZNFX1 SMYD4 ZBTB17 PDRG1 AQP11 LURAP1 GPATCH4 PHF7 RNF7 NDUFB3 TMEM253 SELENOW ACP1 HIVEP1 GALNT16 PSMD2 RESP18 EFCAB5 WDR18 BFSP1 POMGNT1 RALY CDK4 DOC2A ZNF839 HIBADH ETS1 PIK3IP1 KMT5B SPAG8 LMAN2 RIN1 DDI2 PAX8 MYEF2 IQGAP3 SIX6 ASB1 TAOK2 SLC43A3 CEP63 INPP5A LYPLAL1 DMPK SUN1 SKOR2 OTUD7B GAB1 BLOC1S2 TBCA NDUFAF3 WBP1L TRAF3 WDR89 NFIL3 UQCC6 EXOSC9 ABCF3 UBAP2 ANTXR1 PAN2 SLC61A1 NOXA1 ADAMTSL1 CDK6 TBC1D2 ANAPC13 CCNL1 SEC11C ID1 FZD1 LMNA MET TPM2 HIVEP3 DNLZ SORT1 CNTN5 B3GNT7 PACSIN3 INKA1 ZKSCAN8 MEX3A RFLNA H2BC12 MAPK1 GCK PIK3R3 IGFBP6 SYCP2L MARCHF9 NSD2 FGFRL1 USP7 CHST14 TSPAN3 SSH2 CPNE4 ZEB1 SREK1IP1 CENPP XKR5 TMEM8B SPOCK2 SOX6 SLC16A3 ALPK3 CAST TMEM260 VPS25 PEX2 ATP1A3 CYB5R5 PRDX2 ABCB9 WNT3 TCEANC2 GJC1 BDNF PAM PDZK1IP1 TRAIP KCNJ12 MIOS RPA3 ASB8 TRMT5 UNCX DDX27 STAC3 CRADD PPM1F TSFM DENND1B SV2A RTBDN ACP2 SUFU RPS13 ARHGAP28 TCP11 CASC3 BOLA1 C3orf18 DRC12 CWC27 POU2F2 FBXW9 CYTH1 TRMT61A DARS2 ANXA5 MYL2 MMAB MAP2K5 CMIP TCF20 NUTF2 CHTF8 IGF2 PCDH12 MFAP2 WWP2 GNA12 DALRD3 EIF5 ECE2 AASDH NADK LINGO1 RARG VEPH1 OGFOD2 RTN4 LSM4 DCLK1 LMAN2L HINT2 ZNF219 ZNF668 CENPT AMOTL2 SCN1A LETMD1 SLC26A6 ST3GAL2 SLC46A1 MRPL16 H2AC21 TMEM186 DFFB PHC2 MRPS28 DECR1 ZSCAN31 PEMT GID8 CPEB4 TM9SF4 NFIX LTO1 NSL1 SENP8 CTDSP2 SCAND3 RPL4 OAZ3 ACSS2 CSMD2 ARAP3 CCND1 RABAC1 IARS1 SH3YL1 VGLL3 EXD3 EIF2B5 EFTUD2 CAV2 GRIA1 NUDT22 TRIM7 ABL1 SNAI2 KLF7 PTPN11 CCDC92 ZNF706 PLCL1 NANOS1 TMCC1 GATAD2A TMEM59 NR4A2 LIMCH1 APLNR FRYL CHST1 DMAC2 PCBD1 SNAPC5 PRR12 WDR38 LEF1 MOV10 ZBTB37 FAM111A ZKSCAN3 OLFM4 CDON NR1H3 THG1L DEDD2 A3GALT2 EML4 KLHL26 UNK NOS3 INTS4 TESK1 TRAF1 PLEKHA6 HIF1AN HLA-F TRA2B CTTNBP2NL LHX5 CLDN4 NACC1 RXRG NFE2L1 PARL TRIM15 ALAD AOPEP WSCD2 TIPARP PGBD1 TMEM59L AGPAT5 CDC23 GPR137 NCOR2 UBE2V1 SETBP1 ZNF609 PAX2 CENPL ISG20 ZNF664 C14orf39 NBEAL2 BSN FANCC SPRYD3 PPP2R5E KLHL20 RNF14 PRKG2 RSBN1L GATA2 UBA7 DCAKD SSBP4 LAMC1 PUM2 SPRED2 ALG3 H1-0 MAPT LRRTM2 MTMR11 CCND3 H3C8 IQCK EDC3 JUND TXNDC15 IP6K1 ALAS1 KIF18B MADD SLC38A1 SCNM1 LPP STX3 H4C5 KLHL32 SHISAL2B PEAK1 TPD52L2 CNNM2 STK24 MEF2D NUCLEOLIN MAST4 ECE1 MRPL37 ILRUN CTNNA1 NOL8 SMARCA4 LRRC36 OSBP2 SUCO GAS1 MAD1L1 SLC8A2 SNX5 SLC38A6 DIDO1 TNRC6A CFLAR LRRFIP2 TIPE2 METTL8 ATP2A1 RPL6 MATN3 UGP2 HMG20A ZNF584 H4C9 RAB14 TCF4 PPP1R11 SARM1 ABHD8 CRLF1 SFXN4 CCHCR1 TRANK1 CBX1 ERCC6L2 SNAPC4 LTBP1 C1orf94 CAPSL UTP4 H2AC19 KANSL1 PBX4 CPD PMM2 FARSA PLXDC1 NOSIP CDKN2D DENND1A RGS3 CDC50A VPS8 ABHD15 GPBP1 CHD9 SLC17A9 TNPO2 SLC24A5 CDK5RAP3 NR6A1 BCL9 POLR1H MFAP3 CSK ACTR1A CHMP6 IFT43 SF3B4 H2AC12 HDLBP H2BC21 ZWILCH H2AC18 PPARD PSMA5 NGFR BAD HNMT TRMT1 INPP4A ARHGAP32 LEMD2 PSTPIP1 AAAS TMEM69 FDX2 CNTF SNX11 BAP1 POC1A MAST1 RFTN2 STK33 H1-10 TUFM EPHB3 AP2M1 GLP2R H3-3B SH2B1 EXOSC10 GRM4 CEP104 TDRKH ANGPTL7 BUB1B RERE ZNF574 MRPL9 RAB29 DNAJC5 SOCS2 CREB3 ZSCAN9 OGDHL ADAM11 C15orf61 PTCH1 CYB561D2 DGUOK TCF19 SIX1 OTUB1 MAP2K3 PSD4 RRAS2 SLC44A2 OTX2 FUS RAB28 BOC RPA1 MLIP PAPPA EPDR1 ARMC5 MB P4HA2 MEGF8 ZNF114 SPI1 PMF1 B3GNT8 EIF1AD SNUPN ARID1A GIT1 FADD RPL27A PITX1 MBNL1 SMG6 SSBP3 MVK PRIM2 DDIT4 MEIS3 SYNCRIP PAX1 SIL1 TATDN3 PRKAB2 FIMP1 EPB41L1 FEZF1 ZKSCAN4 DCAF17 H2BC5 KPTN MAML3 SMAD3 AFAP1 SNF8 RECQL5 ANKRD13B FDFT1 HYCC2 LYL1 H4C2 PIN1 TAX1BP1 SETD1A ATF7IP ZBTB38 HLA-DRA GABRB3 LYSMD1 CCDC12 VWA5B2 TP53I13 APOE CBFB OTP KPNA2 GPBP1L1 NMT1

Column: 41467_2021_27001_MOESM11_ESM.xls-Supplemental_Table_8-tf_name
Caption: only predicted to have a modest effect on binding (Fig. 4d and Supplementary Data **8**)  Supplementary Data 8
Genes (377): ZBTB7B GABPA KLF16 HEY2 ZKSCAN5 PRDM4 MAFF ETS1 ZNF148 FOXA2 SCRT2 STAT1 USF1 FOXA3 CREB3L1 RREB1 TCFL5 NKX2-2 NHLH1 NFYA NR1D1 TEAD2 SCRT1 TBX19 MYBL1 SP8 ETV1 ISX RUNX2 ERG NFATC3 SHOX ZKSCAN1 E2F3 PAX1 HOXA5 NRF1 ZIC5 ZNF135 PLAGL2 BHLHE40 NR1I2 MZF1 EGR4 DLX5 HOXB6 FOXO4 FLI1 ISL2 TWIST1 PRRX2 GLI2 SP1 EBF1 NFYB BACH2 TEAD3 TFAP2C NFIC HOXC4 GLI3 HMBOX1 ERF SOX14 TFAP4 PAX6 NFIB FOXO3 TBP HSF4 PBX3 ELK3 THRB FOXL1 KLF3 FOS PAX9 TFAP2E MAZ FIGLA CDX2 ZNF274 KLF10 THAP1 TCF3 HSF1 VSX1 GATA5 MNT REST NHLH2 INSM1 ZNF16 NR1H4 PAX3 BARHL1 NR4A2 ZNF449 RHOXF1 EGR2 NFE2 ESR2 BACH1 SNAI3 NR6A1 RFX7 ATF2 ZNF384 TBXT TBX4 BCL6 FOSL1 SP9 E2F4 HES5 HES7 JUN HOXA9 SPI1 ATF3 HOXC11 EGR3 TEAD4 SPIB SPDEF PKNOX2 MAFA PLAG1 ETV5 ZNF684 CEBPD MYOD1 MLXIPL HOXA4 TGIF2LX ZFP42 KLF11 DPRX KLF6 HSF2 PPARG TFE3 GCM1 ASCL1 TFAP2A ESX1 IRF5 TFEB EOMES GLIS3 ZNF528 SOHLH2 TBX3 FOXK2 ARNT2 HOXD8 ZBTB33 MEIS3 TBX5 ZNF317 MAX NFYC FOXP1 ATF4 TFDP1 PPARD ZIC4 HINFP MLX NR4A1 CEBPG GMEB2 NRL MEIS2 FOSL2 EGR1 FOXO6 CUX2 HOXA7 GFI1 MEOX2 JDP2 JUNB TBX15 SOX8 ZBTB6 NR3C2 RFX1 ZBTB7A KLF14 MYC MYF5 TEAD1 NFKB1 VDR RUNX1 E2F6 TGIF2 ZNF682 PITX2 POU3F4 GATA3 ZBTB14 SP4 FERD3L ETV3 HES1 ETV6 NFATC2 ZBTB12 HOXB3 TFAP2B HES6 ZBTB18 MSANTD3 RELB GATA2 ZEB1 FOXP3 PAX5 KLF17 ZNF75D TGIF2LY NR2C1 SREBF1 KLF4 RFX2 ZBTB26 HIF1A KLF15 CTCF MXI1 PAX7 MYF6 SP3 SOX12 MYCN GCM2 E2F2 EHF MSC BATF ELF2 FOXG1 PROX1 ZNF263 OVOL1 CREB3L4 CENPB OSR2 MAF CREB3 KLF9 TBX1 EBF3 MGA GRHL1 SREBF2 KLF2 IRF8 MITF NR2F1 RFX4 ZNF282 SOX4 HES2 MYBL2 NFE2L1 HOXB8 FOXK1 HOXA6 CEBPA PAX4 NFIL3 ZSCAN29 CREB1 ZBTB7C RBPJ ETV2 PITX3 FEV FOXI1 SOX13 SOX2 ELF1 ELK4 ELK1 USF2 E2F1 FOXH1 NR3C1 NKX2-3 REL ETV4 YY2 RAX2 HNF1A TLX2 FOXA1 MTF1 LHX9 CTCFL SIX2 RELA POU5F1B ZIC1 PITX1 GATA6 SNAI2 ZNF382 ZSCAN4 TP53 OSR1 ELF4 IRF4 PRDM1 BATF3 ESR1 MEIS1 KLF13 MYOG ATF7 NFKB2 OTX2 MAFG CLOCK TFEC NR1D2 HAND2 SNAI1 ZNF740 TCF7L2 RFX5 HEY1 SOX10 PKNOX1 ZNF341 IKZF1 ZNF354C GLIS2 SP2 JUND ZIC3 ELF3 MAFK VEZF1 MEOX1 LBX1 NR2C2 IRF3 CREM GSC2 VSX2 PRRX1 NEUROD1 KLF5 GSC IRF2 NEUROD2 MYB HIC2 ETS2 BHLHE41 CUX1 GRHL2 GSX1 OVOL2 FOXD1 OTX1 RFX3 TCF4 STAT3 ZFP57 XBP1 ZNF140 NKX2-8 YY1
